Paper: PMC8366517
Source: Rummagene, which extracts columns of genes from supplementary tables. Genes are given as human symbols even where the study used another organism, and not in the table's order.

Column: fendo-12-684011.nxml--Unnamed_1
Caption: Syndromic conditions: CH could be a manifestation of several syndromic conditions (**Table 4**)  Syndromic causes of CHIGF2/H19SporadicPaternal uniparental disomyNSD119p13.3GPC3DIS3L2KDM6ACDX2, IPFKMT2DXp11.3HRASUSH1CCACNA1CINSRPMM2PMIhALG3UCMACHD7
Genes (12): CACNA1C, CHD7, DIS3L2, GPC3, HRAS, INSR, KDM6A, KMT2D, NSD1, PMM2, UCMA, USH1C
